Gene lists read by software from the paper's tables and supplementary files (Rummagene). Names were converted to human gene symbols, whatever the organism studied; row order is not kept.

Genes (171): IL12B, TANK, MAVS, PKD2, MDM4, CUL3, SCUBE3, GFAP, PTPN22, MSRA, IFNK, CYCS, GAS7, TXNRD1, IRF5, KCNIP2, KPNA1, IL21R, KLF7, PTPRT, KRAS, PDE10A, VAX1, CHST11, IL15, STK4, PRRX1, IFNA2, CRIM1, IFNLR1, ENTPD1, CASP1, BAG4, RAB44, RABGAP1L, SMARCA5, IPO8, BCL2L2, CDC42SE2, ANGPTL1, SPTBN1, CD80, UBE2G2, POLR3G, KLB, RAB15, WNT5A, ALS2, GATA2, TRIM38, CDCA8, TUB, CBS, VAPA, FANCD2, ENAH, HAUS6, LPP, APC, SPTA1, LIG4, VASP, CNTN4, NRG1, LRP8, NFATC4, MTDH, PRMT2, GRIN2A, HDAC9, VASH2, MAPK1, HDAC4, RDH10, KCNAB2, EFNA1, TLR6, ELP5, OPA3, BMPR1B, ZAP70, IL21, CCNT2, RPS6KB2, CDON, THBS1, FKTN, NGEF, ATF6B, ERCC1, DAP, ATAT1, FLCN, HNF4G, ERBB4, PPIF, VEGFB, CISH, PPARGC1B, ZFYVE16, CHL1, CPS1, TCF7, THRB, TRAF4, IRS2, KDM1A, ETFA, NCAN, CCNC, WNT5B, HMGCR, AIMP1, MAPRE2, ESR2, CTNNB1, CHRNB2, CREB1, ACADM, LTK, TEX15, RAB8A, FGD4, DEPTOR, PARD3, ITGB3, TRIM32, SPOCK2, BCL10, TRAF6, DLX1, SH3GLB1, NDFIP1, TULP4, NUMB, DHCR24, ADH5, TMX1, KLRK1, AKAP13, STAT3, CLSPN, GLS, PALM2AKAP2, RGMB, GNAS, F5, PLXNA4, BAAT, TRAF3, MLST8, RUNX3, FGFR1, NEDD4, TGFA, EPHA8, CLASP2, BCAR1, CNGB1, RASA3, DGKE, DCN, HIF1A, BDKRB2, FZD6, PDE6G, ABR, BCL2, CDK6, BCL2L11, MAML1
Column: 12864_2014_6678_MOESM1_ESM.xls-286_candidate_SNP_target_info_f-Symbol
Caption: In total, we found **1**  Additional file 1: List of the 286 candidate causal MRESS SNPs. List of the 286 candidate causal MRESS SNPs selected out using our method. Other information such as p-values in GWAS dataset is also provided. (XLS 94 KB)

Genes (23): HIF1A, FGFR1, NCAN, MLST8, IL15, EGR2, CBS, IRF5, KCNMA1, TUB, PTPN22, MEFV, DDR1, DLX1, STAT3, RPTOR, TANK, IL15RA, EPHX2, ERCC1, TGFA, LRP8, THRB
Column: 12864_2014_Article_6678.nxml--Gene
Caption: sites (16/201 = 0.080), 8mer sites (8/109 = 0.073) and 8mer-1a sites (3/62 = 0.0**4**)  Information about the 23 candidate causal MRESS SNPs have been reported to be deleteriousSTAT3KCNMA1HIF1ALRP8TUBTHRBDLX1RPTORTANKEGR2MLST8NCANIL15RAEPHX2DDR1IL15IRF5TGFAPTPN22FGFR1MEFVCBSERCC1

Paper: PMC4246476
